Paper: PMC8377631
Gene lists read by software from the paper's tables and supplementary files (Rummagene). Names were converted to human gene symbols, whatever the organism studied; row order is not kept.

Column: JEM_20202280_TableS1.xlsx-snv_indels_merged-1600014C10RIK
Caption: although these lymphomas contained mutations in Cdk4, Fat3, and Lam3 (Fig. S1 G and **Table S1**)  contains WES data for four Ccnd2Vav lymphomas  Click here for additional data file
Genes (192): AAR2, ABHD6, ACADM, ADAMTS4, AHCTF1, ANGPT4, APOC2, APOC4, ARHGAP33, ARID5B, ARMC10, ARSG, ASPH, AXIN2, BCAR1, BCO1, BEND7, BMPR2, BOD1, CABLES1, CABYR, CASKIN2, CCDC61, CCDC8, CD22, CD244, CD300LB, CD47, CDC42BPA, CDH24, CDH26, CDHR1, CDK4, CEACAM20, CENPE, CEP131, CEP250, CFAP54, CHST5, CHST9, CIAO3, CLASRP, CLEC18A, CMIP, CMTR2, COCH, COG1, COG8, COX7A2L, CPNE1, CPSF4L, CRB1, DNAH11, DNAJC19, DOCK2, DOK2, DPP6, DST, ELK3, ENTPD4, ERF, ETV2, EXOC3L2, FAT3, FAT4, FCGBP, FCRL6, FCRLA, FCSK, FFAR2, FLNB, FMN2, FOXI1, GABRP, GAREM1, GDF10, GFRA2, GGT7, GIMAP8, GLG1, GLUD1, GPATCH1, GPR45, GRIN2C, GRWD1, GSS, H1-3, HAUS4, HIF3A, HIRIP3, HJURP, HM13, HMGXB4, HOXB7, HSD17B14, IFNL2, IL3RA, INO80C, INSYN2B, ITGB4, ITLN1, ITPKB, KIZ, KRT13, LACC1, LAMA3, LBP, LTBP1, MAD2L1, MANBA, MANBAL, MED12L, MEP1B, METTL17, METTL4, MGME1, MPG, MPHOSPH10, MTSS2, NAV2, NCCRP1, NCOA6, NLRP12, OPN4, PCLO, PCSK7, PDLIM2, PDLIM5, PDZD7, PFDN2, PHF20, PIGQ, PKD1L2, PLEKHF1, PMFBP1, PNKP, PNMA8B, POLR1G, PPIG, PPP1R37, PRDX6, PREX2, PRKCA, PRKD2, PROCR, PVR, QRICH2, RBBP8, RBCK1, REM1, REST, RHBDF1, RPGRIP1, RRBP1, SACK1C, SEC22A, SHLD2, SLC16A6, SLC35D4, SLC39A6, SLC9B2, SLC9C1, SMC5, SMIM23, SNTN, SORBS3, SPHK2, ST6GALNAC1, STEAP4, STXBP4, SUN5, SVIL, SYMPK, SYT3, TAF4B, TANGO6, TET2, THRAP3, TIMP2, TMEM74B, TNFRSF10B, TRAPPC6A, TRMT10A, TTC14, URI1, VASP, WDFY4, WDR7, XKR9, YBX1, ZFHX3, ZNFX1
